Paper: PMC9005681
Gene lists read by software from the paper's tables and supplementary files (Rummagene). Names were converted to human gene symbols, whatever the organism studied; row order is not kept.

Column: TRC2-8-e12253-s002.xlsx-Compound_annotation-Unnamed_27
Caption: Supporting Information  Click here for additional data file
Genes (6): ALK, CAPN2, CYP3A43, EPHX2, ERBB3, MDK
